Paper: PMC4415580
Source: Rummagene, which extracts columns of genes from supplementary tables. Genes are given as human symbols even where the study used another organism, and not in the table's order.

Column: mv-v21-451.nxml--Gene_symbol
Caption: a cut-off value of 0.01; 16 proteins showed significant deregulation of their expression levels (**Table 3**)  List of proteins with significantly changed expression levels identified in the samples of hAH from KC patients (in comparison with healthy controls)HBBHPSERPING1AHSGHSPG2HBDCA1CPHPXAPOA2PTGDSACTGSEMA7AORM1LTBP2IGKC
Genes (15): ACTG1 AHSG APOA2 CA1 CP HBB HBD HP HPX HSPG2 LTBP2 ORM1 PTGDS SEMA7A SERPING1
